Paper: PMC9684175
Source: Rummagene, which extracts columns of genes from supplementary tables. Genes are given as human symbols even where the study used another organism, and not in the table's order.

Column: fcvm-09-900353.nxml--Gene_node
Caption: 2. The top 10 genes with a high degree of connectivity are shown in **Table 3**  The top 10 gene nodes in the PPI network of each cell typeCD69PPP3CABRD4RBM39EEF1D
Genes (6): APP ICAM1 ITGB2 MYC TP53 ZYX

Column: fcvm-09-900353.nxml--Unnamed_2
Caption: 2. The top 10 genes with a high degree of connectivity are shown in **Table 3**  The top 10 gene nodes in the PPI network of each cell typeCD69PPP3CABRD4RBM39EEF1D
Genes (8): APP BSG CST3 CYCS FOS HNRNPA1 MYC PPP1CB

Column: fcvm-09-900353.nxml--Unnamed_3
Caption: 2. The top 10 genes with a high degree of connectivity are shown in **Table 3**  The top 10 gene nodes in the PPI network of each cell typeCD69PPP3CABRD4RBM39EEF1D
Genes (9): ACTN4 EGR1 EP300 FOS HSP90B1 ITGB2 NFKB1 PTGS2 RELB

Column: fcvm-09-900353.nxml--Unnamed_4
Caption: 2. The top 10 genes with a high degree of connectivity are shown in **Table 3**  The top 10 gene nodes in the PPI network of each cell typeCD69PPP3CABRD4RBM39EEF1D
Genes (9): APP BCL2A1 EGR1 ICAM1 IGFBP3 PFN2 PPP3CA RPL27A SF1

Column: fcvm-09-900353.nxml--Unnamed_5
Caption: 2. The top 10 genes with a high degree of connectivity are shown in **Table 3**  The top 10 gene nodes in the PPI network of each cell typeCD69PPP3CABRD4RBM39EEF1D
Genes (10): ACTN4 CHD4 CYCS FERMT2 GJA1 PPP1CB PTGS2 RPL14 RPL27A YWHAE

Column: fcvm-09-900353.nxml--Unnamed_6
Caption: 2. The top 10 genes with a high degree of connectivity are shown in **Table 3**  The top 10 gene nodes in the PPI network of each cell typeCD69PPP3CABRD4RBM39EEF1D
Genes (10): APP BSG CCL4 JUND NFKB1 OGT PIK3R3 RBM8A RHOC RPLP2

Column: fcvm-09-900353.nxml--Unnamed_7
Caption: 2. The top 10 genes with a high degree of connectivity are shown in **Table 3**  The top 10 gene nodes in the PPI network of each cell typeCD69PPP3CABRD4RBM39EEF1D
Genes (8): CST3 F2R GJA1 NFKB2 PPP1CB PTGS2 RBM8A RPL14

Column: fcvm-09-900353.nxml--Unnamed_8
Caption: 2. The top 10 genes with a high degree of connectivity are shown in **Table 3**  The top 10 gene nodes in the PPI network of each cell typeCD69PPP3CABRD4RBM39EEF1D
Genes (8): CBX6 CCL4 CRK DDX21 FOS MTA2 NFKBIB PTPN6

Column: fcvm-09-900353.nxml--Unnamed_9
Caption: 2. The top 10 genes with a high degree of connectivity are shown in **Table 3**  The top 10 gene nodes in the PPI network of each cell typeCD69PPP3CABRD4RBM39EEF1D
Genes (8): CAMK2D CCL4 DDX21 HGF NFKB1 RHOC SF1 STAT2

Column: fcvm-09-900353.nxml--Unnamed_10
Caption: 2. The top 10 genes with a high degree of connectivity are shown in **Table 3**  The top 10 gene nodes in the PPI network of each cell typeCD69PPP3CABRD4RBM39EEF1D
Genes (6): HSP90B1 RHOB RPL38 RPLP2 SYK YWHAE

Column: fcvm-09-900353.nxml--Unnamed_11; fcvm-09-900353.pdf-2-Unnamed_1
Caption: 2. The top 10 genes with a high degree of connectivity are shown in **Table 3**  The top 10 gene nodes in the PPI network of each cell typeCD69PPP3CABRD4RBM39EEF1D
Genes (5): BRD4 CD69 EEF1D PPP3CA RBM39

Column: fcvm-09-900353.pdf-2-APP
Genes (6): BSG CST3 CYCS FOS HNRNPA1 MYC

Column: fcvm-09-900353.pdf-2-PTGS2
Genes (7): ACTN4 EGR1 EP300 FOS HSP90B1 NFKB1 RELB
